Source: Rummagene, which extracts columns of genes from supplementary tables. Genes are given as human symbols even where the study used another organism, and not in the table's order.

Genes (24): CISH, NFAT5, PTGER2, SOCS6, AGER, PRDM1, KITLG, SERPINE1, BHLHE40, BCL3, BMAL1, PDK1, SIGIRR, GFI1, TNF, MAPKAPK2, TRAF3IP2, HIF1A, MYD88, MARK2, FOXO1, IFNAR1, GLI3, IFNB1
Column: 12933_2024_Article_2417.nxml-Table_1-Upstream_regulator

Paper: PMC11406805
